Paper: PMC11460324 (part 1 of 3)
Source: Rummagene, which extracts columns of genes from supplementary tables. Genes are given as human symbols even where the study used another organism, and not in the table's order.

Column: pr4c00308_si_004.xlsx-Manual-Unnamed_1
Genes (1128): AAK1, AAR2, ABI1, ABL1, ABLIM1, ACBD3, ACIN1, ACTL6A, ADD1, ADD3, ADRM1, AFDN, AFF4, AFTPH, AGGF1, AGTPBP1, AHNAK, AHNAK2, AKAP1, AKAP12, AKAP13, AKAP9, ALDH1A2, ALDOA, ALMS1, AMOTL1, ANAPC10, ANK2, ANK3, ANKHD1, ANKRD11, ANKRD17, ANKRD26, ANKRD28, ANKS1A, ANLN, ANXA1, ANXA2, APBB1, APC, ARAP1, ARFGAP1, ARFGAP2, ARFGAP3, ARFGEF3, ARG1, ARHGAP21, ARHGAP32, ARHGEF7, ARID1A, ARID1B, ARID3A, ARID3B, ARID4B, ARID5B, ASCC1, ASH2L, ASPH, ASPRV1, ASXL2, ASXL3, ATF7IP, ATP13A1, ATXN2, ATXN2L, BABAM1, BACC1, BACH1, BACH2, BAG2, BAG3, BAHCC1, BAIAP2, BAP1, BASP1, BCAR1, BCAS2, BCL11A, BCL7A, BCL9, BCLAF1, BCOR, BCORL1, BCR, BDP1, BICD2, BICRA, BIRC6, BLM, BLTP3A, BLTP3B, BOD1L1, BRAP, BRCA1, BRCA2, BRD2, BRD4, BRD8, BRIP1, BSN, BTBD8, BUB1B, BUD13, C11orf98, C1QBP, C1orf198, C1orf35, C1orf52, C6orf132, C9orf78, CAAP1, CABIN1, CACTIN, CACYBP, CALD1, CALM1, CALML3, CALML5, CAMSAP1, CAMSAP2, CAMSAP3, CAPRIN1, CAPZA1, CAPZB, CARMIL1, CASP14, CAST, CASZ1, CBX1, CCAR1, CCDC12, CCDC137, CCDC138, CCDC158, CCDC174, CCDC18, CCDC186, CCDC43, CCDC50, CCDC85C, CCDC88A, CCNK, CCNT1, CCP110, CCT8, CD2AP, CD2BP2, CDC25C, CDC73, CDK12, CDK13, CDK5RAP2, CDKN2AIP, CDR2L, CDV3, CENPE, CENPF, CEP112, CEP128, CEP131, CEP152, CEP162, CEP164, CEP170, CEP170B, CEP192, CEP290, CEP350, CEP43, CEP44, CEP55, CEP63, CEP72, CEP85, CEP97, CFAP97, CFDP1, CGN, CHAMP1, CHD3, CHD4, CHD8, CHERP, CHMP2B, CIAPIN1, CIC, CIZ1, CKAP5, CLCC1, CLINT1, CLIP1, CLMN, CLNS1A, CLP1, CLSPN, CLTB, CMPK1, CNN2, CNN3, CNOT12, CNTLN, COBLL1, COIL, COPE, COPRS, COPS2, COPS3, COPS4, COPS5, COPS6, COPS7A, COPS7B, COPS8, CORO1B, CORO1C, CPAP, CPLX1, CPSF1, CPSF3, CPSF4, CPSF6, CRACD, CRYBG3, CSDE1, CSNK2A2, CSPP1, CSTF2, CSTF2T, CTCF, CTNNB1, CTNND1, CTR9, CTSB, CTTN, CUX1, CWC15, CWC27, CWF19L2, CYLD, DACH1, DBN1, DBNL, DCP1A, DCP1B, DCTN2, DDX19A, DDX42, DDX46, DENND4A, DENND4C, DGCR8, DHPS, DHX8, DIABLO, DIDO1, DKC1, DLG1, DLG5, DLGAP5, DNAJC12, DNAJC8, DNMBP, DOCK4, DOT1L, DPY30, DPYSL4, DR1, DSG2, DST, DVL2, DVL3, DYNC1I2, EBNA1BP2, EDF1, EEF1D, EFHD2, EHBP1, EHMT1, EHMT2, EIF3A, EIF3B, EIF3G, EIF3H, EIF4B, EIF4E2, EIF4ENIF1, EIF4G1, EIF4G3, EIF4H, EIF5, EIF6, ELF2, ELL, ELOA, ELOB, ELOC, ELP4, ELP6, EMSY, ENAH, ENSA, ENTR1, ENY2, EPB41, EPB41L2, EPB41L3, EPHA2, EPS15, EPS15L1, ERBIN, ERC1, ERCC5, ERCC6L, ERICH1, ESF1, ESS2, EXOSC2, EXOSC4, EXOSC7, EYA3, FABP5, FAM107B, FAM114A2, FAM171A1, FAM193A, FAM32A, FAM50A, FAU, FBF1, FBXO7, FCHO2, FIP1L1, FKBP15, FLNA, FLNB, FLVCR1, FLYWCH2, FNBP4, FOXK2, FUBP1, G3BP1, G3BP2, GAB1, GAPVD1, GATAD2B, GCC2, GCFC2, GEMIN2, GEMIN6, GEMIN7, GEMIN8, GGA3, GIGYF1, GIGYF2, GINS4, GIT1, GIT2, GKAP1, GLO1, GOLGA2, GOLGA3, GOLGA4, GOLGA5, GOLGB1, GON4L, GPALPP1, GPATCH1, GPATCH11, GPATCH4, GPATCH8, GPBP1, GPHN, GPKOW, GPN1, GPRIN1, GPS1, GPS2, GRIPAP1, GRSF1, GSTP1, GTF2E1, GTF2E2, GTF2F1, GTF2I, HAUS6, HBA1, HBB, HBS1L, HCFC1, HDAC2, HDAC3, HDAC5, HDAC6, HDGFL2, HDLBP, HEXIM1, HGS, HINT1, HIRA, HIVEP1, HMGXB4, HMMR, HNRNPUL1, HOOK1, HS1BP3, HSPA4, HSPA5, HSPA9, HSPB1, HSPH1, HTATSF1, IBTK, ICE1, ICE2, IFT74, IGBP1, IGF2R, IGHMBP2, IK, IKBKG, INPP5F, INPPL1, IRF2BP2, IRS2, ISY1, ITPRID2, ITSN1, ITSN2, JCAD, JMJD1C, JPT1, JUP, KANK2, KANSL3, KCTD12, KCTD3, KDM3A, KDM3B, KHDC4, KHSRP, KIAA0753, KIAA1143, KIAA1191, KIAA1217, KIAA1671, KIDINS220, KIF11, KIF14, KIF15, KIF16B, KIF20B, KIZ, KLC2, KLC4, KMT2B, KMT2C, KMT2D, KNL1, KNOP1, KPNA4, KTN1, L3MBTL2, LARP1, LARP7, LASP1, LATS1, LCOR, LEMD3, LENG8, LEO1, LGALS7, LIMA1, LIMCH1, LIMD1, LIN28B, LIN37, LIN54, LIN7C, LIN9, LLPH, LMO7, LMTK2, LPP, LRRFIP1, LRRK1, LSM12, LSM14A, LSM2, LSM3, LSM4, LSM5, LSM6, LSM8, LUC7L, LUZP1, LZTS2, MACF1, MACO1, MAGED1, MAGED2, MAML1, MAP1A, MAP1B, MAP3K7, MAP4, MAP7D3, MAPRE1, MAPT, MARF1, MAST2, MAST4, MASTL, MCRIP1, MCRIP2, ME1, MED1, MED4, MEF2D, METTL3, MFAP1, MGA, MIA3, MICAL3, MICALL1, MIDEAS, MIS18A, MLLT6, MNAT1, MORC4, MPHOSPH9, MPRIP, MRE11, MRTFA, MRTFB, MRTO4, MSANTD2, MSN, MTCL1, MTUS1, MYBL2, MYL6, MYO9A, MYO9B, MYSM1, N4BP1, N4BP2, NAP1L1, NASP, NAV1, NBN, NBR1, NCK1, NCK2, NCOA2, NCOA3, NCOA6, NCOA7, NCOR1, NCOR2, NEDD1, NEK1, NEK4, NELFA, NELFE, NES, NFRKB, NHP2, NHSL1, NIN, NKAPD1, NOL12, NOL8, NOP10, NOP53, NOPCHAP1, NPAT, NPM1, NR2C1, NR3C1, NRBF2, NRBP1, NSD1, NSRP1, NUCKS1, NUCLEOLIN, NUDC, NUDT21, NUDT5, NUFIP2, NUMA1, NUMB, NUMBL, NUP50, NUP88, OBI1, OFD1, OPTN, OSBPL11, OXSR1, PAAF1, PABPC4, PACSIN2, PAGR1, PAICS, PAK2, PALB2, PALLD, PALM2AKAP2, PAPOLA, PARD3, PARG, PATJ, PAWR, PAXBP1, PBDC1, PCF11, PCGF6, PCM1, PCNP, PCNT, PDAP1, PDCL, PDE4DIP, PDHX, PDLIM1, PDLIM3, PDLIM5, PDLIM7, PDXDC1, PDZD11, PEAK1, PEX14, PFDN1, PFDN2, PFDN4, PFDN5, PFDN6, PHACTR4, PHAX, PHC3, PHF10, PHF12, PHF3, PHLDB2, PHRF1, PIBF1, PICALM, PIH1D1, PIK3R2, PINX1, PIP4K2C, PKP1, PLEKHA1, PLEKHA5, PLEKHG1, PLEKHG3, PLIN3, PMS1, PNISR, PNN, POLA2, POLH, POLR2E, POLR2H, POLR2K, POLR2M, POLR3D, POMP, POP7, PPFIA1, PPHLN1, PPIG, PPIH, PPIL3, PPIL4, PPM1G, PPP1CA, PPP1R10, PPP1R12A, PPP1R12C, PPP1R13B, PPP1R2, PPP1R9B, PPP4R3A, PPP6R1, PPP6R2, PPP6R3, PQBP1, PRCC, PRDM2, PRDX2, PRMT2IP, PRP4K, PRPF19, PRPF3, PRPF4, PRPF40A, PRR14L, PRRC2A, PRRC2C, PSMA1, PSMA2, PSMA3, PSMA4, PSMA5, PSMA6, PSMA7, PSMB1, PSMB2, PSMB3, PSMB4, PSMB5, PSMB6, PSMB7, PSMB9, PSMC1, PSMC2, PSMC3, PSMC4, PSMC5, PSMC6, PSMD1, PSMD10, PSMD11, PSMD2, PSMD3, PSMD4, PSMD7, PSMD8, PSMD9, PSME3, PSME3IP1, PSMF1, PSMG1, PSMG2, PSMG4, PSPC1, PTMA, PTMS, PTPN11, PTPN12, PTPN13, PUF60, PUM1, PUS7, PWP1, PXN, PYM1, QSER1, R3HCC1L, R3HDM1, RAB11FIP1, RAB11FIP5, RAB3GAP1, RABEP1, RABL6, RAD18, RAD51AP1, RAI1, RAI14, RALBP1, RANBP2, RANBP3, RANGAP1, RAPGEF6, RAPH1, RASAL2, RAVER1, RBBP4, RBBP5, RBBP6, RBBP7, RBM10, RBM17, RBM19, RBM20, RBM25, RBM26, RBM27, RBM33, RBM34, RBM39, RBM6, RBM7, RBMX2, RC3H1, RC3H2, RCOR3, RDX, RELCH, REPS1, RFLNB, RFX5, RGPD5, RIF1, RING1, RIOK1, RNASEH2C, RNF2, RNF20, RNF214, RNF40, RNMT, RPAP2, RPAP3, RPL23A, RPL26, RPL29, RPP25L, RPRD1B, RPRD2, RPS27A, RREB1, RRP15, RRS1, RSBN1, RSBN1L, RSRC2, RTF1, RTF2, RTN1, RTN3, RTN4, RUFY1, S100A8, S100A9, SACK1B, SACK1D, SACK1G, SAP130, SAP30BP, SART1, SART3, SATB1, SBNO1, SBSN, SCAF1, SCAF11, SCAF4, SCAPER, SCRIB, SDCBP, SDE2, SEC13, SEC16A, SEC23A, SEC24B, SEC31A, SECISBP2, SEMG1, SEMG2, SET, SETD2, SETD5, SETDB1, SETX, SF1, SF3A1, SF3A3, SF3B1, SF3B2, SF3B3, SF3B4, SF3B6, SFSWAP, SGF29, SH2D4A, SH3D19, SH3GL1, SH3GLB2, SH3KBP1, SH3PXD2B, SHKBP1, SHTN1, SIPA1L1, SIPA1L2, SIPA1L3, SKA2, SKA3, SKP1, SLAIN2, SLBP, SLC4A1AP, SLC7A5, SLK, SLMAP, SLU7, SLX4, SMAP2, SMARCAD1, SMARCC1, SMARCC2, SMARCE1, SMG7, SMN1, SNAP23, SNAP29, SNCA, SNRNP70, SNRPA, SNRPD2, SNRPF, SNU13, SNW1, SNX5, SNX6, SON, SORBS1, SOX13, SPAG5, SPAG9, SPART, SPC24, SPDL1, SPECC1, SPICE1, SPTAN1, SPTBN1, SQSTM1, SREK1, SRFBP1, SRGAP2, SRPK2, SRRM2, SRSF11, SRSF2, SRSF3, SRSF4, SRSF5, SRSF6, SRSF7, SSB, SSH2, STAM, STAM2, STAU1, STEEP1, STK4, STMN1, STRN, STXBP4, SUDS3, SUGP1, SUGP2, SUGT1, SUMO1, SUMO2, SUPT4H1, SUPT7L, SURF6, SVIL, SYAP1, SYNE2, SYNJ1, SYNJ2, SYNRG, TAB1, TACC1, TACC2, TACC3, TADA3, TAF1, TAF10, TAF12, TAF3, TAF4, TAF7, TANC1, TASOR, TASOR2, TBC1D15, TBC1D31, TBC1D5, TBL1XR1, TCERG1, TCHP, TCOF1, TDRD3, TET1, TEX2, TEX9, TFE3, TFIP11, THAP4, THOC7, TIPIN, TJP1, TJP2, TLE3, TLK2, TLN1, TMF1, TMOD3, TNIK, TNIP1, TNRC6A, TNRC6B, TNRC6C, TOX4, TP53BP1, TP53BP2, TPD52, TPD52L2, TPR, TRIM24, TRIO, TRIOBP, TRIP11, TRIP4, TRIR, TRMT112, TRMT6, TRPS1, TSC1, TSHZ3, TSSC4, TTC1, TTC28, TTC4, TTF2, TTK, TXLNA, U2AF2, U2SURP, UBAP2, UBAP2L, UBE2I, UBE2M, UBFD1, UBLCP1, UBN2, UBXN1, UBXN7, UCHL1, UFD1, UIMC1, URI1, USO1, USP11, USP15, USP16, USP28, USP8, UTP14A, UTP3, UTRN, VAPB, VBP1, VCP, VCPIP1, VIM, WAC, WAPL, WASF2, WASHC2C, WASL, WBP11, WBP4, WDCP, WDHD1, WDR33, WDR43, WDR44, WDR45, WDR62, WDR70, WDR82, WDR83, WNK1, WNK2, WNK3, WTAP, XIAP, XRCC4, XRN1, YAF2, YBX1, YBX3, YEATS2, YEATS4, YKT6, YLPM1, YTHDF3, YWHAB, YWHAE, YWHAG, YWHAH, YWHAZ, ZBTB10, ZBTB21, ZBTB33, ZC3H11A, ZC3H13, ZC3H14, ZC3H18, ZC3H4, ZC3HAV1, ZCCHC17, ZCCHC8, ZDBF2, ZDHHC5, ZEB1, ZEB2, ZFC3H1, ZFHX3, ZFHX4, ZFYVE16, ZFYVE9, ZHX3, ZMAT2, ZMYM2, ZMYM4, ZMYND8, ZNF106, ZNF148, ZNF281, ZNF318, ZNF516, ZNF536, ZNF608, ZNF609, ZNF638, ZNF703, ZNF711, ZNF830, ZRANB2, ZYX, ZZZ3

Column: pr4c00308_si_004.xlsx-Automated_20mio_90min-Unnamed_1
Genes (1771): AAGAB, AAK1, ABCD3, ABCF1, ABCF2, ABL2, ABR, ACAT1, ACIN1, ACTL6A, ACTN4, ADD1, ADD2, ADNP2, ADRM1, AEBP2, AFDN, AFF4, AFTPH, AGAP1, AGGF1, AGO2, AGO3, AGTPBP1, AHCTF1, AHCYL1, AHNAK, AHNAK2, AHR, AIFM1, AIMP1, AKAP1, AKAP11, AKAP12, AKAP13, AKAP9, ALG13, ALKBH1, ALMS1, AMER1, ANGEL2, ANK2, ANKHD1, ANKRD17, ANKRD26, ANKRD28, ANKRD52, ANKRD54, ANKS1A, ANLN, ANP32A, AP1B1, AP1S1, AP3S2, AP4E1, APBB1, APBB2, APC, ARCN1, ARF1, ARFGAP1, ARFGEF2, ARFGEF3, ARFIP1, ARHGAP18, ARHGAP21, ARHGEF10, ARHGEF11, ARHGEF12, ARHGEF18, ARHGEF7, ARID1B, ARID2, ARID3A, ARID3B, ARID4A, ARID5B, ARL13B, ARL2, ARL6IP6, ARNT, ARPIN, ASB3, ASB6, ASCC1, ASNSD1, ASPM, ASPSCR1, ASXL1, ASXL2, ASXL3, ATAD3B, ATAT1, ATF6B, ATF7IP, ATG12, ATG16L1, ATG2B, ATG4C, ATM, ATN1, ATP2A2, ATP5MF, ATP6AP1, ATP7B, ATP8B3, ATR, ATRIP, ATXN2L, ATXN7, AVEN, AZI2, BACC1, BACH1, BACH2, BAG1, BAG2, BAG3, BAG6, BAIAP2, BAP1, BAZ2B, BBS7, BCAP31, BCAR1, BCAS2, BCAS3, BCL11A, BCL11B, BCL7A, BCL7C, BCL9, BCLAF1, BCOR, BCORL1, BCR, BDP1, BEND3, BICC1, BICD1, BICD2, BICRA, BIRC2, BIRC6, BLOC1S6, BLTP3A, BLTP3B, BOD1L1, BPTF, BRAP, BRCA1, BRCA2, BRD4, BRIP1, BRMS1L, BROX, BRPF3, BSDC1, C19orf25, C1QBP, C1orf198, C1orf226, C1orf52, C2CD3, C9orf72, C9orf78, CAAP1, CABIN1, CACNA2D2, CACTIN, CACUL1, CACYBP, CALCOCO1, CALD1, CALML3, CAMK2B, CAMK2D, CAMK4, CAMSAP1, CAMSAP2, CAMSAP3, CAP1, CAP2, CAPZB, CARMIL1, CASC3, CASP3, CASP6, CASP7, CASP8AP2, CAST, CASZ1, CAV1, CAVIN1, CBX1, CBX3, CBY1, CCAR1, CCDC138, CCDC14, CCDC174, CCDC18, CCDC186, CCDC22, CCDC25, CCDC43, CCDC6, CCDC82, CCDC85C, CCDC88A, CCDC88C, CCDC91, CCDC92, CCDC93, CCNH, CCNT1, CCP110, CCSER2, CCT4, CCT8, CD2AP, CD2BP2, CDC23, CDK11A, CDK11B, CDK13, CDK5RAP2, CDK7, CDKN2AIP, CDR2, CDR2L, CDSN, CENPE, CENPF, CENPH, CENPM, CEP104, CEP112, CEP120, CEP131, CEP152, CEP162, CEP164, CEP170, CEP192, CEP290, CEP295, CEP350, CEP43, CEP44, CEP55, CEP57L1, CEP63, CEP72, CEP83, CEP85, CEP89, CEP97, CFAP20, CFAP36, CFAP410, CFDP1, CFL1, CGGBP1, CGNL1, CHAF1B, CHAMP1, CHD4, CHD6, CHD7, CHD8, CHD9, CHERP, CHMP2B, CHMP4B, CHMP5, CHMP7, CHUK, CIAPIN1, CIC, CIP2A, CISD1, CIZ1, CKAP5, CKM, CLASRP, CLEC16A, CLINT1, CLIP1, CLMN, CLNS1A, CLP1, CLSPN, CNBP, CNN2, CNNM2, CNNM3, CNOT1, CNOT11, CNOT12, CNOT3, CNOT7, CNOT9, CNTLN, CNTROB, COBL, COBLL1, COG3, COG4, COG7, COIL, COMMD3, COMMD8, COPE, COPG2, COPS2, COPS3, COPS4, COPS5, COPS6, COPS7A, COPS7B, COPS8, CORO1B, CORO1C, COX10, CPAP, CPLANE1, CPLX1, CPSF1, CPSF3, CPSF6, CPSF7, CRACD, CREBBP, CRKL, CRNKL1, CROCC, CRTC1, CRYBG3, CRYZL1, CSNK2B, CSPP1, CSTF2, CSTF2T, CSTPP1, CTCF, CTDP1, CTNNAL1, CTNNB1, CTPS1, CTR9, CTTN, CTTNBP2, CTTNBP2NL, CUEDC2, CUL7, CUX1, CWC27, CWF19L2, CXXC1, CYFIP1, CYLD, D2HGDH, DAAM1, DAB2, DACH1, DBNL, DCAF4, DCAF5, DCAF6, DCAF7, DCAF8, DCDC2, DCLRE1A, DCP1A, DCP1B, DCTN2, DDB1, DDHD2, DDT, DDX10, DDX19A, DDX20, DDX42, DDX46, DENND2B, DENND4C, DERL2, DGCR8, DGKA, DGKH, DHPS, DHRS7, DHX8, DIABLO, DIDO1, DLG1, DLG5, DLGAP5, DMXL1, DMXL2, DNA2, DNAAF10, DNAAF2, DNAJB1, DNAJC12, DNAJC6, DNMBP, DNMT3A, DOCK1, DOCK4, DOCK5, DOCK6, DOP1B, DOT1L, DPF1, DPY30, DPYSL4, DPYSL5, DR1, DSC1, DSC3, DSG1, DST, DTX3L, DUS3L, DVL2, DYNC1I2, DYNC2I2, DYNLL2, E2F3, EAPP, ECD, EDC4, EDRF1, EEA1, EFHD1, EFHD2, EFR3B, EHBP1, EHMT2, EIF2S3, EIF3A, EIF3B, EIF3C, EIF3G, EIF3J, EIF4B, EIF4E2, EIF4ENIF1, EIF4G1, EIF4G3, EIF5, EIF5B, EIF6, ELAVL2, ELF2, ELL, ELOB, ELOC, ELP4, ELP5, ELP6, EME1, EMSY, ENAH, ENSA, ENTR1, EP300, EP400, EPB41, EPB41L1, EPB41L2, EPB41L3, EPC1, EPC2, EPHA2, EPRS1, EPS15, EPS15L1, ERBIN, ERC1, ERC2, ERCC4, ERCC5, ERCC6L, ERF, ERGIC3, ERICH1, ESCO1, ESRRA, ESS2, EVI5, EWSR1, EXOC3, EXOC4, EXOC5, EXOSC2, EXOSC4, EXPH5, EYA3, EZH2, EZR, FABP5, FAF2, FAM107B, FAM114A2, FAM117B, FAM120B, FAM135A, FAM169A, FAM171A1, FAM177A1, FAM184B, FAM193A, FAM193B, FAM50A, FAM53C, FAM76A, FAM76B, FANCB, FARS2, FASN, FBXO11, FBXO30, FBXO4, FBXO45, FBXO5, FBXO7, FCHO2, FERRY3, FGD1, FGD6, FIGNL1, FILIP1L, FIP1L1, FKBP10, FKBP15, FLNA, FLNB, FLOT2, FLVCR1, FNBP1, FNBP4, FOXC1, FOXP1, FOXRED1, FRA10AC1, FRMPD4, FRS2, FRYL, FUBP1, G3BP1, GAB1, GABARAPL2, GABPA, GAK, GAPVD1, GARRE1, GATA6, GATAD2A, GATAD2B, GBP1, GCC1, GCC2, GCFC2, GCLC, GCN1, GEMIN2, GEMIN4, GEMIN5, GEMIN6, GEMIN7, GEMIN8, GEN1, GGA1, GGA3, GIGYF1, GIGYF2, GIT1, GIT2, GLI2, GLI3, GNAI1, GNPDA1, GOLGA2, GOLGA3, GOLGA4, GOLGA5, GOLGB1, GOLM2, GON4L, GON7, GPALPP1, GPAT3, GPATCH1, GPATCH11, GPATCH8, GPHN, GPN1, GPRIN1, GPRIN3, GPS1, GPS2, GRIP1, GRIPAP1, GSE1, GTF2A1, GTF2E1, GTF2F1, GTF2H4, GTF2H5, GTF3C1, GTF3C4, GTF3C6, HAUS6, HCFC1, HCFC2, HDAC4, HDAC5, HECTD1, HECTD4, HELB, HELLS, HERC1, HEXIM1, HEXIM2, HGS, HIC2, HIGD1A, HIP1, HIP1R, HIVEP1, HMG20A, HMMR, HNRNPF, HNRNPM, HNRNPR, HNRNPU, HNRNPUL1, HOMER1, HOOK1, HOOK3, HOXD13, HPSE, HRNR, HSPA4, HSPA6, HTATSF1, HTRA2, HTT, IBTK, ICE1, ICE2, IFIT5, IFT25, IFT52, IFT57, IFT74, IFT81, IGBP1, IGF2R, INA, ING3, INIP, INPP5F, INSR, INTS1, INTS13, INTS14, INTS2, INTS3, INTS6, INTS9, IP6K1, IQCB1, IRS4, ISY1, ITPRID2, ITSN1, ITSN2, JARID2, JMJD1C, JMJD6, JMY, JPH1, JPT1, KANK1, KANK2, KANSL3, KATNAL1, KATNB1, KBTBD7, KCTD15, KCTD3, KDM2B, KDM3A, KDM3B, KDM4C, KDM6A, KDM6B, KEAP1, KHDC4, KIAA0586, KIAA0753, KIAA1671, KIDINS220, KIF11, KIF13A, KIF13B, KIF14, KIF15, KIF16B, KIF20A, KIF20B, KIF26B, KIF3A, KIF3B, KIF4A, KIF5A, KIF5B, KIF5C, KIF7, KIFC1, KIZ, KLC1, KLC2, KLC4, KLF12, KLF16, KMT2B, KMT2C, KMT2D, KNL1, KPNA3, KPNA4, KPNA5, KPNA6, KPNB1, KRT12, KRT16, KRT6A, KRT6B, KRT9, KTN1, L3MBTL2, LAMTOR2, LAMTOR3, LAMTOR4, LAMTOR5, LARP1B, LBR, LCOR, LCORL, LENG8, LEO1, LGALS7, LIMA1, LIMCH1, LIMD1, LIMD2, LIN37, LIN54, LIN7A, LIN7C, LIN9, LMF2, LMO7, LPIN3, LRBA, LRCH2, LRCH3, LRCH4, LRIF1, LRP2, LRRC41, LRRFIP1, LRRFIP2, LRWD1, LSG1, LSM1, LSM10, LSM12, LSM2, LSM3, LSM4, LSM5, LSM6, LSM7, LSM8, LUZP1, LZTFL1, LZTS3, MACF1, MACO1, MACROH2A1, MAD2L2, MADD, MAGED2, MAGI1, MAML1, MAP1A, MAP1B, MAP2K1, MAP3K7, MAP4, MAP4K3, MAP4K4, MAP7D3, MAP9, MAPKAPK5, MAPRE1, MAPRE2, MAPT, MARF1, MAST2, MAST4, MASTL, MAT2A, MB21D2, MBD2, MBD3, MBOAT2, MCM10, MCM2, MCM3AP, MCM6, MCMBP, MCRIP2, MCRS1, MCUB, MDC1, ME1, MECOM, MED1, MED13L, MED21, MED27, MED28, MED4, MEF2D, MELK, METTL25, METTL3, MEX3D, MFAP1, MFN2, MGA, MGST1, MIA3, MICAL3, MICALL1, MIER1, MINK1, MIS18A, MKLN1, MLH1, MLLT1, MLLT10, MLLT6, MNAT1, MOB2, MOB4, MOCS2, MON2, MPDZ, MPHOSPH8, MPHOSPH9, MPRIP, MRE11, MRM1, MRPL23, MRPL42, MRPS12, MRPS17, MRPS26, MRPS5, MRPS6, MRTFB, MSANTD2, MSI1, MSI2, MSN, MTA1, MTCL1, MTCL2, MTIF2, MTMR3, MTMR4, MTMR6, MTMR9, MTUS1, MYBL2, MYH10, MYH9, MYL6, MYL6B, MYO18A, MYO1B, MYO3B, MYO5A, MYO5C, MYO6, MYO9A, MYO9B, MYSM1, N4BP1, N4BP2, NACC1, NADK, NASP, NAV1, NBEA, NBEAL1, NBR1, NCAPG2, NCBP2, NCK2, NCOA1, NCOA2, NCOA3, NCOA6, NCOA7, NCOR1, NCOR2, NDC80, NDE1, NDUFA6, NECAP1, NECAP2, NEDD1, NEDD8, NEFL, NEK1, NEK4, NEK9, NELFCD, NES, NEXN, NFAT5, NFATC1, NFATC3, NFIC, NFKB1, NFRKB, NGLY1, NHP2, NIF3L1, NIN, NME7, NOAZFP, NOL11, NOL8, NOL9, NOM1, NOP10, NOP58, NOPCHAP1, NPAT, NR2C1, NR2C2, NR2F2, NR3C1, NRBF2, NRGN, NSD1, NSFL1C, NSMCE3, NT5C2, NUB1, NUCB2, NUCKS1, NUDC, NUDCD1, NUDCD2, NUDCD3, NUDT21, NUDT5, NUF2, NUFIP2, NUMA1, NUMBL, NUP133, NUP188, NUP214, NUP50, NUP58, NUP88, NXT1, NYNRIN, OBI1, ODF2L, OFD1, OPTN, ORC2, OSBPL11, OSBPL6, OSTC, OTUD5, OTUD7B, OXR1, OXSR1, PAAF1, PABPC1, PAGR1, PAICS, PAIP1, PAK2, PAK4, PALB2, PALLD, PALM2AKAP2, PAPOLA, PAPOLG, PARD3, PARG, PASK, PATJ, PAXBP1, PBDC1, PCF11, PCGF6, PCM1, PCNA, PCNP, PCNT, PCSK6, PCYT1A, PCYT2, PDCL, PDCL3, PDE4D, PDE4DIP, PDE6D, PDLIM3, PDLIM5, PDPK1, PDRG1, PDZRN3, PEAK1, PES1, PEX1, PEX14, PEX5, PFDN1, PFDN2, PFDN5, PFDN6, PHACTR2, PHACTR4, PHAX, PHC3, PHF10, PHF12, PHF14, PHF3, PHF6, PHLDB1, PHLDB3, PHRF1, PIAS1, PIBF1, PIH1D1, PIK3AP1, PIK3C2A, PIK3R1, PIKFYVE, PIP4K2B, PJA2, PLCB1, PLCH1, PLEKHA1, PLEKHA5, PLEKHG1, PLEKHG2, PLEKHG3, PLEKHM2, PLIN3, PLK1, PLRG1, PLS1, PML, PMS1, PMS2, PNISR, PNN, PODXL, POGZ, POLH, POLI, POLK, POLR1D, POLR2H, POLR2I, POLR2L, POLR2M, POLR3C, POLR3G, POLR3K, POMP, POP7, PPAT, PPFIA1, PPFIBP1, PPIH, PPIL1, PPIL2, PPIL3, PPME1, PPP1R10, PPP1R12A, PPP1R12C, PPP1R13B, PPP1R18, PPP1R7, PPP1R9A, PPP1R9B, PPP2CA, PPP2CB, PPP2R3A, PPP4C, PPP4R3A, PPP4R3B, PPP6C, PPP6R1, PPP6R2, PPP6R3, PPWD1, PQBP1, PRCC, PRDM16, PRDM2, PRKCB, PRKCI, PRMT2IP, PRPF19, PRPF3, PRPF4, PRR12, PRR14L, PRRC1, PRRC2B, PRRC2C, PSKH2, PSMA1, PSMA2, PSMA3, PSMA4, PSMA5, PSMA6, PSMA7, PSMB1, PSMB2, PSMB3, PSMB4, PSMB5, PSMB6, PSMB7, PSMB8, PSMB9, PSMC1, PSMC2, PSMC3, PSMC4, PSMC5, PSMC6, PSMD1, PSMD10, PSMD2, PSMD3, PSMD4, PSME3, PSME3IP1, PSME4, PSMF1, PSMG1, PSMG2, PTAR1, PTPN12, PTPN13, PTPN18, PTPRG, PUF60, PURA, PUS7L, PXN, QRSL1, QSER1, R3HCC1L, R3HDM1, RAB11FIP1, RAB11FIP5, RAB5C, RAB6B, RABEP1, RABEP2, RABGAP1, RABGAP1L, RABGEF1, RABL6, RACK1, RAD21, RAD23A, RAD51AP1, RADX, RAF1, RAI14, RALGAPB, RANBP2, RANBP3, RANGAP1, RAPGEF1, RAPGEF6, RAPH1, RARS1, RASAL2, RASSF5, RASSF8, RB1, RB1CC1, RBBP4, RBBP5, RBBP6, RBBP7, RBM10, RBM12, RBM17, RBM20, RBM25, RBM26, RBM27, RBM41, RBM5, RBMX, RBSN, RC3H1, RC3H2, RCOR1, RCOR3, RDX, RELA, RELCH, REPS1, RER1, RESF1, REV3L, RFLNB, RFX1, RFX5, RGPD5, RGS3, RIF1, RIOK1, RIOK3, RMI1, RNASEH2C, RNF113A, RNF114, RNF126, RNF20, RNF214, RNF40, RNF8, RNH1, ROCK1, ROCK2, RPA1, RPA2, RPA3, RPAP2, RPAP3, RPGR, RPGRIP1L, RPL10, RPL11, RPL18, RPL22, RPL23, RPL27A, RPL30, RPL32, RPL7, RPL7A, RPLP1, RPP25L, RPRD1B, RPRD2, RPS12, RPS27, RPS6KC1, RREB1, RRM2B, RSF1, RTF1, RTF2, RTN1, RTN3, RTN4, RUFY1, RUFY2, RUFY3, RUVBL1, RWDD4, S100A2, S100PBP, SACK1H, SACM1L, SALL1, SALL2, SAMD1, SAMD11, SAP130, SAP30BP, SART1, SART3, SATB1, SATB2, SBNO1, SBNO2, SBSN, SCAF1, SCAPER, SCLT1, SCMH1, SCML2, SCOC, SCRIB, SDCBP, SDCCAG8, SDE2, SEC13, SEC16A, SEL1L, SENP6, SET, SETD1B, SETD2, SETD5, SETX, SF3A1, SF3B4, SFMBT2, SFSWAP, SGF29, SH2D4A, SH3BP5L, SH3D19, SH3GLB2, SH3PXD2B, SH3RF1, SHCBP1, SHKBP1, SHPRH, SHROOM3, SHTN1, SIN3B, SIPA1L1, SIPA1L2, SIRAL1, SIRT1, SIX4, SKA1, SKA2, SKA3, SKIC2, SKIL, SKP1, SLAIN2, SLC12A7, SLC19A1, SLC1A3, SLC2A1, SLC38A10, SLC39A7, SLC4A1AP, SLC4A7, SLC75A1, SLC7A5, SLF2, SLK, SLMAP, SLU7, SLX9, SMAD2, SMARCAD1, SMARCC2, SMARCE1, SMC1A, SMC3, SMC4, SMCR8, SMG5, SMG6, SMG7, SMN1, SMTN, SNAP29, SNAPC4, SNAPIN, SNCA, SNCB, SNRNP70, SNRPA, SNRPA1, SNRPB2, SNRPD2, SNRPD3, SNRPE, SNRPF, SNW1, SNX1, SNX29, SNX5, SNX6, SON, SORBS1, SOWAHC, SP1, SP3, SPAG5, SPAG7, SPAG9, SPART, SPATA24, SPDL1, SPECC1, SPECC1L, SPEN, SPG11, SPG21, SPICE1, SPIN1, SPO11, SPOP, SPRTN, SPTAN1, SQLE, SQSTM1, SRCAP, SREK1, SRP68, SRP9, SRPK1, SRSF10, SRSF11, SRSF12, SRSF6, SSB, SSH2, SSX2IP, STAM, STAM2, STAT1, STAT5B, STEAP3, STEEP1, STK26, STK33, STK38, STK4, STMN1, STRAP, STRBP, STRIP1, STRN, STRN4, STX12, STXBP4, SUB1, SUDS3, SUGP1, SUGP2, SUMO1, SUPT4H1, SUPT7L, SVIL, SWAP70, SYAP1, SYNCRIP, SYNE1, SYNE2, SYNJ1, SYNJ2, SYNRG, TACC1, TACC2, TACC3, TADA1, TADA2A, TADA3, TAF1, TAF10, TAF12, TAF4, TAF5, TAF5L, TAF7, TAF8, TANC1, TANGO6, TANK, TAPT1, TASOR, TASOR2, TBC1D15, TBC1D22A, TBC1D22B, TBC1D2B, TBC1D31, TBC1D8, TBK1, TBL1X, TBL1XR1, TCEAL4, TCERG1, TCF20, TCHP, TET1, TET2, TEX2, TEX9, TFAP2A, TFG, TFIP11, TGS1, THADA, THAP4, THOC7, TIAM1, TJAP1, TJP1, TJP2, TKT, TLE1, TLE3, TLE5, TLK2, TLN1, TMEM131L, TMEM164, TMEM165, TMEM43, TMF1, TMOD3, TMPO, TNIK, TNIP1, TNRC6A, TNRC6B, TNRC6C, TOM1L1, TOX4, TP53BP1, TP53BP2, TPD52, TPD52L2, TPM1, TPR, TRAK1, TRAK2, TRAPPC14, TRAPPC3, TRIM24, TRIM36, TRIM56, TRIM9, TRIO, TRIOBP, TRIP11, TRIP4, TRO, TRPM7, TRPS1, TSC1, TSC2, TSC22D1, TSC22D4, TSEN15, TSEN54, TSG101, TSHZ1, TSHZ3, TSLIG2, TTC1, TTC12, TTC14, TTC28, TTC3, TTC38, TTK, TTLL5, TUBA1C, TUBA3C, TUBA4A, TUBGCP2, TUBGCP5, TUT7, TXNL1, U2AF2, U2SURP, UACA, UBAP1, UBAP2, UBAP2L, UBE2A, UBE2D2, UBE2E2, UBE2E3, UBE2I, UBE2O, UBE2S, UBE2V2, UBE4B, UBFD1, UBIAD1, UBLCP1, UBN1, UBN2, UBR3, UBR5, UFD1, UIMC1, ULK1, UNC13B, UNC45A, UQCC3, URI1, USO1, USP1, USP11, USP14, USP15, USP16, USP19, USP25, USP28, USP33, USP54, USP8, UTRN, UVRAG, VANGL1, VCP, VCPIP1, VEZT, VIM, VIPAS39, VPS13B, VPS13D, VPS28, VPS33A, VRK2, WAC, WAPL, WASF2, WASHC2C, WBP11, WDCP, WDFY3, WDHD1, WDR11, WDR12, WDR33, WDR41, WDR44, WDR45, WDR6, WDR62, WDR7, WDR70, WDR81, WDR82, WDR83, WIPI2, WIZ, WNK1, WNK2, WNK3, WRAP73, WRN, WRNIP1, WWC2, WWP1, WWP2, XAB2, XIAP, XPR1, XRCC4, XRN1, XRN2, YAP1, YEATS2, YWHAE, YWHAG, YY1, YY1AP1, ZBTB1, ZBTB10, ZBTB2, ZBTB21, ZBTB33, ZBTB35, ZBTB41, ZBTB48, ZBTB5, ZBTB9, ZC3H10, ZC3H11A, ZC3H14, ZC3H7A, ZCCHC7, ZCCHC8, ZDBF2, ZDHHC5, ZEB1, ZEB2, ZFC3H1, ZFHX3, ZFHX4, ZFP64, ZFYVE16, ZFYVE19, ZFYVE9, ZGPAT, ZGRF1, ZHX1, ZHX2, ZHX3, ZKSCAN4, ZKSCAN8, ZMIZ2, ZMYM1, ZMYM2, ZMYM4, ZMYM6, ZMYND8, ZNF106, ZNF148, ZNF174, ZNF185, ZNF24, ZNF275, ZNF281, ZNF292, ZNF316, ZNF318, ZNF326, ZNF48, ZNF507, ZNF516, ZNF518A, ZNF518B, ZNF536, ZNF592, ZNF608, ZNF609, ZNF639, ZNF644, ZNF652, ZNF655, ZNF687, ZNF696, ZNF740, ZNF830, ZNHIT6, ZSCAN18, ZSCAN21, ZSWIM8, ZZEF1, ZZZ3
